Paper: PMC10821851
Source: Rummagene, which extracts columns of genes from supplementary tables. Genes are given as human symbols even where the study used another organism, and not in the table's order.

Column: 262_2023_3585_MOESM10_ESM.xlsx-Table_S4-Unnamed_0; 262_2023_3585_MOESM10_ESM.xlsx-Table_S4-gene
Genes (467): ABI3 ACP5 ACTN4 ADAR AHI1 ALOX5AP ANXA1 ANXA5 APOBEC3G APOBEC3H APOL6 ARID4B ARL6IP1 ARLN ARPC2 ATG2A ATM BAG1 BATF BAX BBX BICDL1 BST2 BTG2 BTG3 C12orf57 C12orf75 CALCOCO2 CALM3 CALR CAPN2 CARD16 CASP1 CASP3 CASP4 CBLB CCDC12 CCDC85B CCL3 CCL4 CCL4L2 CCL5 CCND2 CD164 CD247 CD27 CD2BP2 CD38 CD3D CD47 CD48 CD63 CD69 CD7 CD74 CD8A CD8B CDK2AP2 CEBPD CEMIP2 CHMP5 CHST12 CLDND1 CLEC2B CLEC2D CLIC1 CLIC3 CMC1 CMPK2 COTL1 COX5A COX8A CSNK1G2 CST7 CTLA4 CTSC CTSD CTSS CXCR6 CYTIP DAD1 DDX3Y DDX60 DDX60L DECR1 DEGS1 DENND2D DERL1 DNAJC1 DOCK8 DRAP1 DTX3L DUSP1 DUSP4 DUSP5 DYNLT1 EEF1A1 EEF1B2 EEF2 EFHD2 EID1 EIF2AK2 ELF1 EPC1 EPSTI1 ETFA EVI2A EVL FABP5 FBXO6 FIBP FKBP1A FKBP3 FOS FOSB FOXP1 FTH1 FUS FXYD5 FYB1 GADD45B GALM GAPDH GBP1 GBP2 GBP4 GBP5 GCHFR GIMAP4 GIMAP7 GLIPR2 GNG5 GPBP1 GPR171 GPR183 GPSM3 GSDMD GSTK1 GSTO1 GZMA GZMB GZMH GZMM H2AZ2 H3-3B HAPLN3 HAVCR2 HELB HELZ2 HERC5 HERPUD1 HERPUD2 HLA-A HLA-C HLA-DMA HLA-DPA1 HLA-DPB1 HLA-DQA1 HLA-DQB1 HLA-DRA HLA-DRB1 HLA-E HM13 HMGB2 HNRNPH1 HSH2D HSP90AB1 HSP90B1 HSPA5 HSPE1 HSPH1 ID2 IDH2 IER2 IER5L IFI16 IFI27 IFI35 IFI44 IFI44L IFI6 IFIH1 IFIT1 IFIT2 IFIT3 IFITM1 IFITM2 IFNG IKZF3 IL7R INPP5D IRF1 IRF2 IRF7 IRF9 ISG15 ISG20 ITGA4 ITGAE ITM2A JTB JUNB JUND KDM6B KLF2 KLRB1 KPNB1 LAG3 LAP3 LGALS9 LMNA LPIN2 LSP1 LTB LY6E LYST MANF MAP3K8 MATK MCUB METRNL MORC3 MRFAP1 MT-ATP6 MT-CO1 MT-CO2 MT-CO3 MT-CYB MT-ND1 MT-ND2 MT-ND3 MT-ND4 MT1E MT1F MT1X MT2A MX1 MX2 MXD4 MYADM MYL12A N4BP1 NAPA NCOR2 NDUFA9 NFKBIA NKG7 NMI NOP58 NPC2 NT5C3A NUB1 OAS1 OAS2 OAS3 OASL ODC1 ODF2L OGFR OPTN OTULIN PABPC1 PAPOLA PARK7 PARP10 PARP14 PARP8 PARP9 PDCD1 PDE4B PEBP1 PGAM1 PGLS PHF11 PLAAT3 PLAAT4 PLSCR1 PMAIP1 PMF1 PNPT1 PPM1K PPP1CC PPP1R12A PPP1R15A PRDM1 PRF1 PRKCH PSAP PSMA1 PSMA2 PSMA4 PSMA5 PSMB3 PSMB8 PSMB9 PSME1 PSME2 PSTPIP1 PTMS PTPN22 PTTG1 PYURF RAB27A RAB5IF RABAC1 RAC2 RAP1B RBCK1 RBPJ REL RGCC RGS1 RGS2 RIGI RIPOR2 RNF19A RNF213 RORA RPA3 RPL10 RPL10A RPL11 RPL13 RPL13A RPL14 RPL18A RPL19 RPL21 RPL22 RPL23 RPL23A RPL26 RPL27 RPL3 RPL30 RPL32 RPL34 RPL35 RPL35A RPL36 RPL36A RPL37 RPL38 RPL39 RPL4 RPL5 RPL6 RPL7 RPL7A RPL8 RPL9 RPLP0 RPLP1 RPLP2 RPS10 RPS12 RPS13 RPS14 RPS16 RPS18 RPS2 RPS20 RPS21 RPS23 RPS27 RPS27A RPS28 RPS29 RPS3 RPS3A RPS4X RPS5 RPS6 RPS8 RPS9 RPSA RSAD2 RSRP1 RTF1 S100A11 SAMD9 SAMD9L SAMHD1 SAMSN1 SAT1 SDF2L1 SEM1 SERPINB1 SERPINB9 SETX SH2D1A SH2D2A SHFL SHISA5 SIRAL2 SIT1 SLA SLC2A3 SLC7A5 SLFN5 SMCHD1 SNRPD1 SNRPN SNX6 SOCS1 SOD1 SP100 SP110 SP140 SPATS2L SQOR STAT1 STAT2 STAT3 STOM SUB1 SUN2 SYTL3 TAGLN2 TANK TAP1 TAP2 TAPBP TAX1BP1 TIGIT TMEM123 TMEM140 TMSB10 TMSB4X TMX1 TNFAIP8 TNFSF10 TOP1 TPI1 TPT1 TRADD TRANK1 TRAT1 TRIM22 TRIM38 TRIM56 TSC22D3 TUBA4A TUBB4B TYMP UBALD2 UBE2L3 UBE2L6 UBE2N UBE2S USP15 USP18 USP36 UTRN VAMP5 VPS37B WDR33 WIPF1 XAF1 XRN1 ZBP1 ZBTB1 ZC3HAV1 ZEB2 ZFP36L1 ZFP36L2 ZNFX1

Column: 262_2023_3585_MOESM11_ESM.xlsx-Sheet1-Gene
Genes (20): BRAF CASP1 FCGR2B GBP2 GBP4 IFI44 IFI44L IFNGR1 LAG3 LGALS9 MYC PRF1 SAMD9 SAMD9L SAMHD1 SLFN5 SOCS1 SP140 UBE2L6 WAS
